Paper: PMC13623976
Gene lists read by software from the paper's tables and supplementary files (Rummagene). Names were converted to human gene symbols, whatever the organism studied; row order is not kept.

Column: 41419_2026_9068_MOESM5_ESM.docx-0-Antibody
Genes (16): ACSL3, ATF4, ATF6, DDIT3, EIF2AK3, ERN1, GAPDH, GPX4, HSPA5, PCNA, PDIA6, POU2F1, SLC7A11, TBP, USP37, YY1
